Paper: PMC11275844
Gene lists read by software from the paper's tables and supplementary files (Rummagene). Names were converted to human gene symbols, whatever the organism studied; row order is not kept.

Column: media-5.xlsx-Sheet3-Unnamed_5
Genes (27): ACVR1B, ACVR2A, ACVR2B, CCR2, CCR5, CX3CR1, CXCR2, CXCR3, CXCR4, CXCR6, FZD3, FZD4, FZD5, FZD6, IL6ST, ITGA1, ITGA2B, ITGA3, ITGA5, ITGA6, ITGAV, ITGB1, ITGB3, LIFR, PRLR, PTK2, TLR4
